Gene lists read by software from the paper's tables and supplementary files (Rummagene). Names were converted to human gene symbols, whatever the organism studied; row order is not kept.

Genes (12): ARHGEF15, ATP5PF, BAG6, C6orf47, F2, F3, F5, F7, F8, F9, GPANK1, PRB3
Column: ncomms6691-s1.pdf-17-Unnamed_0
Caption: Supplementary InformationSupplementary Figures 1-14, Supplementary Tables 1-6, and Supplementary Raw Data

Paper: PMC4268694
